Gene lists read by software from the paper's tables and supplementary files (Rummagene). Names were converted to human gene symbols, whatever the organism studied; row order is not kept.

Genes (8): TNFRSF9, CD19, CD40LG, CD14, CD4, CD8A, CD27, CD2
Column: UEG2-10-319-s001.docx-0-Antigen
Caption: tended to be lower when the RBD assay was used (p = 0.08; Figure **S2**)  Supporting Information S2  Click here for additional data file

Paper: PMC9004241
